Paper: PMC12299702
Source: Rummagene, which extracts columns of genes from supplementary tables. Genes are given as human symbols even where the study used another organism, and not in the table's order.

Column: pharmaceuticals-18-00938.nxml-Table_1-Formulation_Codes
Genes (10): ATP5PF F10 F11 F12 F2 F3 F5 F7 F8 F9
